Paper: PMC5899176
Source: Rummagene, which extracts columns of genes from supplementary tables. Genes are given as human symbols even where the study used another organism, and not in the table's order.

Column: 41598_2018_23911_MOESM4_ESM.xlsx-High_Basal_levels_IL-1β-Unnamed_1
Caption: Supplementary Table S3
Genes (874): XRN2, HLA-DRB4, BTF3, SERF2, HEY1, NDUFAF3, LILRB3, NEFH, HNRNPK, SERPINB9, TIMP1, GLA, CARD9, HDAC1, MCM6, CDKN1A, DTWD2, NDUFS5, RPS5, FGL2, EIF3M, FPR1, MYG1, ADAMDEC1, NHP2, TNFSF15, CD7, HSPA9, ADAP2, GLRX, PCED1B, DCLRE1C, NMRK1, ATP5MC2, HACD4, MT1F, UBB, IRAK3, ABCA1, DAB2, RXRB, DBI, ARHGEF6, CD3D, SELENOS, GDPD1, S100A4, BANP, DRG1, EIF3L, VPS28, C2CD4B, NRIP3, SRP14, PSMB2, TGIF1, ANKRD44, AKT1, ARCN1, AZIN1, ZNF557, FCGR3B, RGS1, MT1M, STAT3, CCZ1B, RPS6, RAB5IF, IFITM1, PRKCH, PTPN1, COA1, CLDND1, ATM, COX6C, CATSPER2, CD14, DNAJB6, HK2, RFX4, ANAPC7, PCBP1, GPX8, MRPL57, SRF, CLNS1A, MRFAP1L1, SLIRP, TNFRSF1B, PPP1R11, TYSND1, COX6A1, IKZF1, GAPDH, KDSR, DENND11, ASGR1, CCL4, ODC1, C1orf122, PPA1, SLC7A11, EMILIN2, RPL31, LTA, STMN3, PSMG2, PNPT1, IL1R2, BRD7, EBI3, IL23A, CLK1, NDP, IRAK2, CCL2, REX1BD, HLA-F, SERPINB7, CA12, ECH1, NDUFA1, GK, SRXN1, GSTO1, CD79A, RPL30, HSPA6, SSR2, RCBTB2, PAFAH1B3, SIGLEC14, THYN1, MDH1, CALHM6, EEF1G, ZP3, PABPC1, DYNLL1, PABPC3, NUCLEOLIN, SNRPN, LSM14A, IL1A, SOD1, SOCS1, PRF1, RAN, NFE2L2, BLVRA, RPS17, PTPN12, KANK1, TMA7, CAMK1, CD8A, SRSF2, EGR1, CSTB, ZNF222, BASP1, JMJD8, PITPNC1, GNAS, PLEKHF1, STAR, BCL6, SSH2, TRAPPC3, MT1X, GPR137, PPP1CA, ARF4, MAPRE1, ZNF786, MT1H, CASC3, CZIB, ANKRD22, CDC37, THAP4, SLC2A5, AKAP13, NUBPL, TENT5C, TOM1, CCL20, IFITM3, RNF144B, ADORA2A, KLHL28, LST1, LUZP1, IL1RN, GPR68, KIR2DL1, GCH1, COX5B, CD93, STAB1, NRGN, PPP3CC, TXNRD1, PVRIG, ATP5PF, ELL2, MPZL1, SYAP1, BTG3, IL19, COX7C, ZNF626, SQLE, ZNF69, BLOC1S6, ZNF652, TOMM6, NACA, CTSL, BATF, DLL1, AP3M2, EHD1, CCL19, TREM1, PLAAT4, CD36, LYZ, PLIN2, ANXA2, SOD2, TRIM22, SMIM14, APOBEC3A, CLEC2B, CD96, MAP3K8, GZMA, EDEM1, BACC1, HNRNPU, NFXL1, PTGS2, HERC6, TBC1D2, FURIN, ADCK2, OLFM4, SEC61G, POGK, UBE2D3, RPL26, SMS, NDUFAF7, HLA-A, LYN, ADTRP, CASP4, CCT7, S100A9, TNIP3, CSF3, TRMT112, CCL5, RNF144A, ZNF682, SDHB, PIM2, KPNB1, CSF2RA, EIF3H, MYL12B, ETS2, ORMDL3, HNRNPA0, APOBEC3G, EIF3F, DESI1, PHAX, FOXO3, TALDO1, ACOD1, TNFRSF21, CYSTM1, GATAD2A, CES2, TMEM267, OSGIN2, XRCC2, TGFBI, IL24, MAP2K1, ACSL1, CCL4L1, TNFRSF6B, EMP1, SNRPB2, LSS, IL32, MFSD11, TRAPPC4, BTG2, C2orf69, CCL3L3, RPL15, GADD45B, PPP2R3A, PLA2G2D, NFKB1, MYO3B, QNG1, ACTB, MT1E, TMEM243, MRPS21, PIGX, BLZF1, BANF1, SMARCC1, CXCL1, RPLP0, FSCN1, CCDC125, DUSP1, TERF2IP, ZNF468, ADM, STAT4, TXN, ZNF320, SMPDL3A, SNRPF, HNRNPM, FCF1, CXCR4, CCL8, PMEPA1, RPS4X, RASSF6, PLA2G7, CYP4B1, ASAP1, ZFP36L2, EMC4, RAD51, SRC, TGOLN2, ATG10, DDX60, DUSP6, ATP5MG, SAFB, CXCL10, COX17, VCP, RPL24, ACTG1, ZNF669, EEF1B2, LSM3, TM4SF19, MXD4, COPB1, LMOD3, AKR1B1, CXCL8, YBX3, SERPINB2, ALPP, MCEMP1, VPS41, USF1, BIRC3, YWHAZ, GPX4, GOLGA7, TMEM115, GLO1, XAF1, RPL3, TP53BP2, TSG101, SLCO4A1, PPP2R5C, FYN, HSD17B7, PDE4B, SSTR2, RPL13A, BHLHE40, FNDC3B, RBM4, GIMAP4, LBH, ARPC1B, CKAP4, ZNF773, CEMIP, CDKN1B, CD44, NDUFA3, HNRNPUL1, PRDX6, RHBDL2, IER5, SLC11A1, DDX51, CSF2, LGALS8, SULT1A1, DEXI, RPL6, GZMK, MAL, CFB, PGD, ELF1, IL7R, FKBP4, CCDC92, ICAM1, CSNK1E, UGP2, PDPN, ZNF577, GRAMD1A, HSCB, RPL9, NAMPT, TFG, MAP1LC3A, ICA1L, SUSD6, DNAJA1, ID2, RPL19, CTDSP2, PSMB7, TM4SF1, MMP7, QRICH1, RAX2, TMEM258, RPL36, RPAIN, ADA, LAG3, CFAP74, CXCL5, BCAT1, RPSA, NBPF8, CD86, ADAM17, NKG7, TRMT5, KYNU, WDR74, SPCS2, TRAF1, GCLM, HSPE1, DHRS7, C1QTNF1, PSMA1, PPM1K, USP49, JHY, MTCL3, TDRD1, CXCR6, UBXN4, PLGRKT, MT1A, PLSCR3, IFI16, ICOS, TPR, DDX5, PDHB, IL10, CCRL2, RTN4, GNB4, CEP135, NINJ1, APBA3, SPP1, TUBB1, HBEGF, FUCA1, IER3, SLC25A24, CERS2, PHF11, SLC7A5, TRAF3IP2, PCDHB9, FUT6, UFC1, CCNDBP1, CCL23, PRDM4, RPL10A, MAGT1, ADAM19, IDO1, ARFGAP3, ST3GAL1, RHOU, GZMB, TNFRSF4, PAXX, IL6, IMPDH2, CST7, RPS2, PLD1, IL4R, PSMB5, PLAC8, NDST2, CLDN15, HMGN1, CD83, CCL22, RGS12, IL1B, IFI44L, HPSE, SLC4A5, UNC50, SNRPB, YARS1, STOM, CYB5R3, MMP1, SLC3A2, FCAR, MINDY1, PFKFB3, NABP1, ZC3H12A, CRTC3, C12orf57, CD53, MAP4K1, PPP1R15A, ERAP2, CNOT2, FERMT2, CXCL13, BTN3A2, PTGS1, GSTK1, TOP2B, STRIP2, CTSH, METRNL, TBC1D32, FCN1, AIF1, GBA1, KLHL27, LAMTOR5, ITGB1, FASN, MAP3K4, SOWAHC, RAB2B, ANXA5, NOL12, MAFF, SERPINB8, PTGR1, MCL1, FAM53C, AQP9, LAMP3, SERPINB1, NME1, TSC22D1, RPL12, UBXN2A, ABLIM1, LGALS1, RBMS1, PRMT1, GAPT, GNLY, TPI1, RPS9, YRDC, LPIN1, CSF1R, HPS6, OGT, ABHD17C, RPL22, IL36G, TBCA, FKBP14, MSC, DDIT4, UQCRQ, GALNT3, RPP21, G0S2, TMED5, LEP, ATL3, NXF1, GABARAPL2, CXCL2, MLKL, MGST1, RPL36AL, CHST15, SELL, KLHL12, CRKL, RIPK2, JOSD1, CCL3L1, HMGN2, TRIM13, SH3PXD2B, TFRC, UBE2L6, PRKAR1A, CAPN1, CENPB, PPIAL4A, CCT3, RNASE6, CDC42EP2, TCEAL9, IL18RAP, PSMA5, NDUFA11, HINT1, FCGR3A, MBTD1, PLP2, GPNMB, RHOC, SELENOK, LEPROTL1, ADA2, NHERF1, VAV3, TMEM43, TUBA4A, NLRC3, DYNLRB1, TINF2, ZNF860, RPS15A, EML3, MT1G, PSTPIP2, LAD1, FPR3, PNKD, PLAUR, APRT, FBP1, TMED2, ATP6V1H, VIM, FCER1G, RILPL2, NOP2, RPS25, PUM2, DAD1, DCTPP1, VMP1, CES1, MUCL1, UQCRH, SAMSN1, AGK, CDK5RAP2, COPE, TRIM44, SYF2, ZNF622, ITK, RAC2, PSMB6, C1QBP, TOX2, FOS, PIM1, HAUS2, DCUN1D3, TNF, KBTBD2, TPRG1L, FAM229B, NOL7, RBL2, ACSL5, MYOF, APEX1, EIF5, PSMC6, PABPC4, SRSF5, ARID5B, PPBP, IL2RA, SPOCK2, TSPAN33, UPP1, CSF3R, IWS1, JAK1, PMP22, NBPF10, UXT, LRRC25, SLC2A6, BLOC1S4, OSTC, HDC, RUBCNL, COX7A2, CCDC32, ATP5PO, TMEM106A, SPN, MRPL24, PATE2, MBP, RHEB, CASP5, CCM2L, VMO1, EIF4G2, LRRK2, CCL15, HYPK, ZNF160, PCYOX1, PASK, TMEM156, NSA2, MAD2L2, MCOLN2, CD19, CEMIP2, CXCL6, TMEM114, ZMYM6, KRTCAP2, EIF1, EML4, ATP2B4, FTH1, CLIC3, RUSF1, IL18BP, SLC43A3, WTAP, PSMD4, EIF4H, SNAPC1, PPP1R16B, PDE4D, NQO1, MARCKS, DNAJB9, CXCR5, MXD1, LCN2, RNASE1, ITGB8, MRPS24, KAT2A, PIK3IP1, LRRC41, GJB2, METTL23, SPINK1, RETN, ABRAXAS1, REXO2, BMP8B, CARD19, LYSET, RNF213, CYP3A5, EXO5, CUTA, CCL3, NFYB, ALDH8A1, MAOA, EVI5, HIF1A, NDUFB3, RRAGA, EIF4A1, HSPA8, NPC1, SOCS3, SH3GLB1, N4BP2, ZNF22, RELB, MMP14, PLAGL2, FOXO1, CDC16, NRDC, TMEM176A, DRAM1, GSTM1, GPR183, SLC7A7, ITM2A, NOP10, EMC7, FAU, PSMC3, PTPN2, TMEM71, FCRLA, ZNHIT3, AHSA1, GPR84, LUC7L2, MET, CCBE1, ZNF600, PLEKHM3, PRRG4, DENR, GRIPAP1, GP9, TGFA, GIMAP7, DOP1B, SLC39A8, PARK7, CEBPA, ZNF483, TNFAIP3, PSMD6, ADGRE1, ITGAV, SERPINA1, PNRC2, TRD, ALDOA, COMMD6, MSANTD3, EIF2AK4, COX8A, RPA2, OXSR1, RPS8, TMBIM4, CYBB, SUMO2, LLPH, GZMM, ASNS, LILRA3, NAE1, ETS1, SF3B6

Column: 41598_2018_23911_MOESM4_ESM.xlsx-Low_Basal_levels_IL-1β-Unnamed_1
Caption: Supplementary Table S3
Genes (399): ADA, KBTBD2, MT1H, NINJ1, MAP3K8, PDPN, FSCN1, MARCKS, TRIB2, IL13RA1, ACSL5, CX3CR1, ZSWIM4, CSF3R, GRAMD1A, ADAM19, PLAGL2, IER3, IL1R2, DARS1, CEP135, SLC39A8, C1orf122, LMNB1, MTHFS, HEY1, MT1M, HMGCS1, CXCL1, IL24, GNLY, CD19, CTSL, DDIT4, MPZL1, UGCG, MEI1, TMEM170B, RIPK2, SOCS3, ZC3H12A, PIM1, CCL19, BTG3, BATF, S100A6, ETS2, C1QTNF1, ZNF467, SLC7A7, MT1E, ADORA2A, OSGIN2, CD83, MT1G, CSF2, ITGB2, LYZ, NFXL1, LST1, DESI1, LGALS2, SUSD6, ATP6V0A1, SLC7A5, FOXO1, DUSP5, PFKFB3, IER5, DOK2, CD86, TREM1, IL36G, TRAF3IP2, C1orf162, DCUN1D3, SLC11A1, SLA2, NFKBIZ, CCL3L3, RAB7B, ANKRD33, FYN, ABHD17C, STAT3, SMPDL3A, EBI3, TBC1D9, CEMIP, DHRS9, CCL4L1, FCER1G, PLAAT4, CTSS, ERAP2, SERPINB7, EHD1, CXCR4, CCRL2, TMT1A, SERPINB9, HLA-DMA, CD36, HLA-DRA, NAMPT, SLCO4A1, CEBPA, PDK4, VSIR, FGL2, PBX4, S100A4, GAPDH, NRIP3, LGMN, PRCP, MUCL1, GAS7, BCAS4, CCL3L1, CLDND1, IL1A, ITGAV, SMS, LMO2, ELL2, CCL4, BCL11A, PTGR1, ABCC3, CD82, MFSD1, GRN, BLVRB, CXCL2, CSF3, TNFAIP3, SIGLEC10, BOK, DRAM1, CTSH, RNASE6, IL18BP, ACSL1, SLC7A11, DYNLRB1, SIGLEC14, NXF1, NABP1, FPR3, TSC22D1, EGR2, CYBB, TGFA, MCL1, GJB2, ACP5, AKR1B1, GPR84, ARHGAP22, CCZ1B, CD44, ZFP36L1, DNAJB9, SLC3A2, FCGRT, NBN, CD9, FOS, LYN, AIF1, MMP1, HDC, ADAP2, MS4A6A, CD7, AQP9, IDO1, IVNS1ABP, UPP1, MAP3K4, PITPNC1, BNIP3L, CA12, BIRC3, HLA-DRB4, SELENOK, CYP3A5, NFKB2, ADAM15, MT1F, FPR1, IL1B, TNFRSF4, SERPINA1, PLD1, ADORA3, MSC, RNF144A, GSTO1, RCBTB2, PLD3, LPAR6, SLC25A24, BCL6, ICOS, LRRC25, IL6, CCL15, TNFRSF1B, ARFGAP3, A2M, TENT5C, PAG1, STAG3, TNIP3, TM4SF1, IL4R, FCN1, PLGRKT, ADTRP, FTH1, ST3GAL1, SQLE, CDC42EP2, FERMT2, RGS1, IRAK2, HIF1A, GPR162, PPBP, MCEMP1, ELL3, GPR68, COXFA4L3, PAPSS2, SBNO2, RNF144B, TPR, CCL23, LILRA3, YRDC, TRAF1, IMPDH2, CSF1R, PECAM1, NCF4, GK, IL2RA, TOX2, IRAK3, FUCA1, CSRNP1, CDKN1A, LAD1, CXCL8, AZIN1, LTA4H, MSANTD3, CMKLR1, VMO1, MT1A, CCM2L, BTG2, CYSTM1, SOD2, ABCA1, MMP14, BACC1, CARD9, RHOU, LGALS3, RUBCNL, TFRC, PLP2, CASC3, CHST15, GYPC, ADAMDEC1, GNG11, PMP22, IL10, GAPT, PLAUR, SERPINB2, TNFRSF21, HAPLN3, PLAC8, KDSR, TMEM158, SPINK1, TGFBI, IFI44L, PDE4B, RASAL1, LSS, BASP1, NFKB1, BCAT1, STAB1, TPI1, FPR2, SLC2A14, PTGS2, G0S2, RGS12, TGIF1, CXCL6, PSMB7, RELB, CYRIB, IKZF1, CPVL, SLC2A6, PTPN1, TXN, TM4SF19, BHLHE40, LUZP1, ANG, MAP1LC3A, RILPL2, PLOD1, AP3M2, NKX3-1, HPSE, SLC2A5, CAMK1, PLBD1, ITGB5, RNF135, IL1RN, SNAP23, CFB, MAMLD1, CASP4, CXCL5, HERC6, TMEM51, SAMSN1, WTAP, SMOX, VEGFA, RNASE1, LAIR2, HCK, ASGR1, IL32, MPP1, GPNMB, ACOD1, SH3PXD2B, CLEC7A, MMP7, BCL3, TBXAS1, PPP1R16B, APOE, CFD, DNAJB6, ZBTB17, SOWAHC, GCH1, MET, CCL3, DLL1, IFITM1, ADGRE1, MXD1, CSTB, CEMIP2, TCEAL9, MT1X, HK2, PAICS, IL19, CCL20, CALHM6, LIPA, KYNU, CLEC10A, APOL3, VAMP8, FNDC3B, GIMAP5, PSAP, PIM2, ADM, CD93, MIF, C2CD4B, CYP4B1, MPRIP, CXCR5, CAPZA1, MAFF, ITGB8, PLXDC2, SOCS1

Column: 41598_2018_23911_MOESM4_ESM.xlsx-Controls_at_Basal_Level-Unnamed_1
Caption: Supplementary Table S3
Genes (372): PLAGL2, CLEC12A, CHST12, GCH1, IL7R, CD86, ZBP1, DUSP5, NCEH1, DHX58, PTGS2, GOLGA8A, TRAPPC6A, TREM1, SOCS3, LSS, IRAK3, UGCG, GFOD1, RGS12, IL1RN, RPS4Y2, GPNMB, LAG3, CCL20, GIMAP4, MAP3K4, CCL15, ICOS, MT1G, RNASE1, ADGRE1, TRIM25, SPINK1, FPR3, UPF2, CCL3L1, CLEC5A, TENT5C, RHOQ, TFRC, NAMPT, CST6, PTGES, PAPSS2, XAF1, CCL4L1, TRIP10, ENG, ADORA2A, NIBAN1, MT1M, VAV1, OAZ2, ABCG1, ARHGAP22, CFLAR, NFXL1, RHOU, ATG12, IL36G, RETREG3, HBA1, GIMAP5, ABCA1, ZC3H12A, NFKB2, SPN, LAMP3, ACOD1, PCYOX1, SOCS1, TNFRSF13B, VASP, SMG7, PRF1, LILRA3, CDC42EP2, CAMKK2, IRF7, FCRLA, TSPAN33, HDC, TNFAIP2, GAGE6, RAB7B, CLDN23, FFAR2, HCAR2, TNFAIP6, CLEC7A, LSP1, IL23A, PARP12, CKAP4, DCUN1D3, ZNF320, NKG7, LTA, IL4R, MERTK, PIM2, EXO5, CD19, TGFBI, ZNF148, MUCL1, ASGR1, TM4SF1, CD38, LYRM1, C1QTNF1, GALNT3, PLAAT4, PIM1, CDC42EP5, GZMK, SYTL2, RAD51, RILPL2, MYBPC3, FUCA1, TNFRSF1B, FYTTD1, C2CD4B, TRAF3IP2, PHACTR1, APOBEC3D, LY6E, SLPI, ENO2, ACSL5, SLC25A37, MOV10, GRINA, UPB1, HERC5, PPIB, CCNB1IP1, CHI3L1, VNN2, HLA-DRB4, NBPF10, TMSB4X, GPR132, GAGE2B, ZNF468, MMP7, GYPC, IFI44, TDG, TMEM156, MT1H, RNF135, SUPT5H, IFITM1, LRG1, THOC2, RSAD2, FPR1, ST3GAL1, CCL3, IFIT1, CXCL13, GNLY, CD40, STAB1, RPS6KA3, NAPSA, CDK11B, MCEMP1, KAT2A, CEMIP, GJB2, TRAF1, CHI3L2, MT1A, TNIP3, CEBPA, UBQLN4, DNAJB9, PDE4B, CARD9, ORM1, NR1H3, TNPO3, FOS, U2AF1, PRG2, IFITM3, MX2, CD36, BCAS4, VILL, ST14, ILRUN, JADE2, PECAM1, CA12, AQP9, CCND2, IL1B, RASSF4, PNKD, RIPK2, PPARG, EOMES, SMPDL3A, CXCL1, CARS1, ZNF395, AGO2, APOL3, MT1F, ZNF600, DRAM1, CCL3L3, MEPCE, SLCO2B1, CD3D, NRIP3, CXCR5, CXCL5, HERC6, GADD45B, SLC2A6, CD9, LPAR6, SBNO2, IDO1, GRAMD1A, SP140, HSH2D, MYBPH, LILRA5, MT1E, AIM2, CCDC93, CD274, IL6, HAMP, MT1X, GPR84, CYLD, ETS2, PGLYRP1, GNL3L, OASL, ISG20, CD74, ADORA3, TRIR, SLAMF8, KDM6B, PARP9, PLD1, MAP1LC3A, HTRA1, BCL11A, IL1A, BIRC3, AOAH, OAS3, TNIP2, STAR, DNAAF1, LYZ, HLA-A, ST6GALNAC6, DDIT4, LGMN, PKM, EBI3, IRAK2, IFI44L, ADAM19, RNASE6, PLXDC2, DYRK2, ABCC3, MRPL57, SLC7A5, G0S2, TCFL5, WSB1, PPP1R16B, SLCO4A1, EIF2AK2, PAFAH1B3, CFB, CCL19, HEY1, RAB27A, HNRNPUL2, BMP8B, SERPINB1, MTF1, SPHK1, FCN1, RETN, SERPINB7, CSRNP1, VPS13C, FPR2, RABGAP1, UPP1, MSL3, RASAL1, SF3B3, ADAR, SOD2, TNFSF14, CYB5R2, SERPINB2, PFKFB3, FBP1, CASP5, SMAD3, RASAL3, NEFH, MARCHF6, CCM2L, TXN, ATG10, COL23A1, IL19, STAT5A, SLC11A2, ICAM1, DEFA1, GRIPAP1, MAP2K3, MET, CXCL6, BATF, ORMDL3, ACOT7, PID1, HAPLN3, DENND4C, CSF3, CETN3, VMO1, ARPC5L, CCL4, CCL23, CCL22, NFYB, CYFIP2, HES4, ISG15, DHRS9, LAMB3, LMNB1, WASHC4, IL2RA, CAMK1, IL24, PRDM8, PLAC8, VRK3, ARID4B, FGL2, RNF144B, LCN2, RCBTB2, MCOLN2, EHD1, ABHD17C, HK3, OAS2, IGSF6

Column: 41598_2018_23911_MOESM3_ESM.xlsx-High_Basal_levels_IL-1β-Unnamed_1
Caption: we compared the gene expression profiles after stimulating PBMC with Penicilium extract (Supplementary Table **S3**)  Supplementary Table S2
Genes (250): IRF7, OAS2, TREM1, CTSL, MYOF, GK, PTGR1, TUBA4A, PLAGL2, DLL1, TM4SF1, CD79A, SLCO4A1, ADGRE1, MLKL, CA12, PTGS2, MMP14, CSTB, USF1, RNF144A, HLA-DRB4, RFX4, EEIG1, PLD1, APOBEC3A, RHOU, ADTRP, TRAF1, ICOS, GPR137, PTPN2, BATF, TP53BP2, IL24, TM4SF19, CXCL5, TXN, FCN1, BTG2, STAG3, RNF144B, FCRLA, ETS2, FPR2, FGL2, RGS12, PPP1R15A, IFITM1, GZMK, C1orf122, SERPINB7, MT1G, PPP2R3A, CYSTM1, FNIP2, JOSD1, GCH1, PLEKHF1, QNG1, FBP1, CD36, MAD2L2, HPSE, MT1E, GRAMD1A, DAB2, IFI44L, SELENOS, FERMT2, ACOT7, GJB2, TNFRSF1B, CCL19, CYP4B1, PIM1, ZC3H12A, PDE4B, HACD4, ZDHHC16, PAFAH1B3, HBEGF, CALHM6, MT1M, TENT5C, BTG3, HELZ2, TYSND1, PSTPIP2, MAOA, NRIP3, IL10, GPR84, MAP3K4, CDC42EP2, ABCA1, DOP1B, OSGIN2, ADA, CES2, FUCA1, DCUN1D3, KYNU, CD83, MT1F, MSC, ELL2, FKBP4, TNK2, C1QTNF1, MMP7, ABHD17C, MSANTD3, PATE2, CEMIP2, SERPINB2, TCEAL9, SLC7A11, HEY1, IL6, SERPINB8, LYZ, SERPINA1, MAFF, TNFRSF4, CDC37, BCAT1, CXXC1, MAP1LC3A, VPS41, ANKRD22, EML3, CCM2L, SLC7A5, SLC3A2, CD86, CD93, IL1RN, IL19, FCGR3B, SOCS3, SLC11A1, NRGN, IL1A, SLC25A24, TNFRSF21, SAFB, MCEMP1, FCF1, PDPN, PAXX, IRAK3, TMEM115, IL2RA, ASGR1, ADAM19, NDST2, PLGRKT, SHFL, CCL3, PLAUR, MPZL1, CEMIP, RIPK2, SOD2, EHD1, LUZP1, CSNK1E, CSF3R, IL36G, CSF3, CCL20, CXCL8, TGFBI, DCLRE1C, ELL3, TOX2, FTH1, XAF1, MAP3K8, SLC2A6, FPR3, ORMDL3, CXCL6, STAB1, AKR1B1, CD19, TGFA, REX1BD, BASP1, RBM4, ACOD1, CSF2RA, CEP135, DESI1, FASN, EBI3, TRAF3IP2, CYP3A5, DUSP1, IL1B, SOCS1, ADORA2A, PMEPA1, PCDHB9, BHLHE40, MT1H, AQP9, CCL4L1, ADCK2, HERC6, VRK3, TBC1D2, PFKFB3, MMP1, AIF1, IRAK2, CASP5, UPP1, PRDM4, MT1A, ITGB8, MT1X, ALDH8A1, ABLIM1, NAMPT, MAL, CFB, GPNMB, CXCR5, PLAC8, CCL23, CDKN1A, C2CD4B, TFRC, CCL3L3, SMPDL3A, MCL1, IFI44, CHST15, ZNF787, CXCL1, CD7, LILRA3, MET, TNIP3, CCL3L1, VMO1, LAD1, CXCL2

Column: 41598_2018_23911_MOESM3_ESM.xlsx-Low_Basal_levels_IL-1β-Unnamed_1
Caption: we compared the gene expression profiles after stimulating PBMC with Penicilium extract (Supplementary Table **S3**)  Supplementary Table S2
Genes (390): SUSD6, CTSS, GIMAP5, PRMT1, SLC25A24, NPL, GRAMD1A, HAPLN3, HLA-DMA, MPRIP, CTSH, ETS2, RNASE6, PTGR1, BTG2, ELL3, PLP2, CFB, FPR1, EBI3, ADAP2, ZNF467, SERPINB7, GK, CXCL2, MT1X, PLD1, TRIM22, STAT3, CYP3A5, STOM, WTAP, STAB1, TOX2, PPBP, CAMK1, TXN, DLL1, GPR68, VAMP8, ERAP2, MILR1, TNFRSF21, TM4SF19, NFKBIZ, BOK, SERPINB2, DRAM1, CTSL, CLDND1, FYN, HIF1A, GPNMB, BCL3, MUCL1, BASP1, PLBD1, IMPDH2, CD9, STAG3, PTGS2, RGS12, CCRL2, CXCL5, SPINK1, HMGCS1, PSMB9, CFD, RAB7B, SLC7A7, VMO1, BACC1, MT1E, BATF, CARD9, DCUN1D3, CCL4L1, LYZ, PDPN, SOWAHC, DDX60, ANG, ZFP36L1, TNFRSF1B, SOD2, TBXAS1, DHRS9, OSGIN2, SLC39A8, C2CD4B, MT1A, ICOS, PSAP, DNAJB9, GNLY, IFI44L, NRIP3, KYNU, IRAK3, CAPZA1, CCL23, FPR2, ADORA3, NCF4, PDK4, MMP7, CXCL8, RCBTB2, ADAM15, MAP3K4, TREM1, AQP9, BCL6, EEIG1, HERC6, CMKLR1, TNFAIP3, ADM, CCL4, APOL3, BIRC3, SLC2A6, MSC, SERPINB1, SLC2A5, NXF1, ZC3H12A, CHST15, MAP1LC3A, FPR3, TMT1A, CLEC10A, CYLD, PLAUR, GPR162, CSF2, LIPA, TFRC, MMP14, TSC22D1, ADTRP, UPP1, ITGB2, CCL19, MPP1, PBX4, MT1G, YRDC, CD19, GAS7, PIM2, ABHD17C, CD36, CDKN1A, NME1, CCL3, MAP3K8, HLA-DRA, ZMYND15, GPR84, FOS, BHLHE40, SAMSN1, IRAK2, PSMB7, EGR2, S100A6, FERMT2, NBN, KCTD12, CD7, ABCC3, CCL20, CEBPA, ANKRD33, SMPDL3A, ST3GAL1, DUSP5, NIBAN1, PIM1, G0S2, NFKB2, SLCO4A1, C1QTNF1, ARHGAP22, ADAMDEC1, CXCL13, CSF1R, BCL11A, SELENOS, NABP1, ODC1, CSTB, XAF1, PDE4B, SLC3A2, RILPL2, IL1RN, PRCP, FTH1, PLAGL2, LGMN, A2M, ADA, ACSL1, SIGLEC14, PPP1R16B, HEY1, LGALS2, AIF1, SLA2, SERPINA1, CD69, ADGRE1, SP140, TNFRSF13B, OAS2, FCER1G, HCK, TYROBP, S100A4, CSF3R, SLC11A1, GRN, RNF144B, TRAF1, SLC7A11, DDIT4, IER5, LAD1, CALHM6, PECAM1, BTG3, IL13RA1, RGS1, CA12, APOE, RASAL1, GAPDH, TM4SF1, NFXL1, ZBTB17, MMP1, NAMPT, CYBB, C1orf162, ATP6V0A1, RUBCNL, CYP4B1, ABCA1, C1orf122, MCOLN2, PLXDC2, MSANTD3, LPAR6, NFKB1, ADAM19, SH3PXD2B, HDC, EREG, TNFRSF4, GPR137, PFKFB3, FCN1, DOK2, TMEM170B, LAG3, MYOF, SMS, LSS, MIF, CCL3L1, ITGB8, MPZL1, ADORA2A, ACOD1, LMO2, CXCL1, COX17, LILRA3, FCGRT, PTPN1, GJB2, IL2RA, CCM2L, IL19, FUCA1, CD83, SLC7A5, GCH1, RIPK2, MET, SOCS1, KDSR, LYN, AKR1B1, LGALS3, RELB, ASGR1, ARFGAP3, MS4A6A, IDO1, HLA-DRB4, CD79A, IL6, TGIF1, IER3, NKX3-1, LTA4H, EHD1, IL1B, CSRNP1, TMEM258, TGFBI, GAPT, IL1A, CYRIB, IL4R, SLC2A14, SQLE, LST1, MCL1, CCL24, TENT5C, CD93, FGL2, MMP10, CD86, DESI1, RAC2, LAMP3, CSF3, MFSD1, ITGB5, TMEM51, PLAC8, CD44, SOCS2, UGCG, DNAJB6, DYNLRB1, PLAAT4, FLVCR2, TPI1, PLGRKT, TPR, PTGS1, HPSE, IFITM1, MT1H, CXCR5, RHOU, IL24, LUZP1, TNIP3, NFKBIA, PLOD1, CEMIP, FNDC3B, ACP5, MT1M, SBNO2, IL10, CPVL, COXFA4L3, RNASE1, GSTO1, IL18BP, CYSTM1, CLEC7A, CXCL6, SOCS3, PLD3, IL1R2, CEMIP2, BLVRB, ELL2, CEP135, BCAT1, CASP4, VSIR, MT1F, CDC42EP2, TRAF3IP2, MAFF, TCEAL9, CCL3L3, MS4A7, MCEMP1, IL36G

Column: 41598_2018_23911_MOESM3_ESM.xlsx-Controls_at_Basal_Level-Unnamed_1
Caption: we compared the gene expression profiles after stimulating PBMC with Penicilium extract (Supplementary Table **S3**)  Supplementary Table S2
Genes (432): SPINK1, CD74, PIM1, PFKFB3, PYHIN1, ICAM1, OLFM1, SLC7A5, IL10, BANP, UBE2L6, G0S2, HERC5, PTGES, MT1X, MCM6, IFITM1, GYPC, FUCA1, APOBEC3A, IL1RN, ACSL5, ASGR1, CD19, PLGRKT, RNF19A, LGMN, NFXL1, DEFA1, EEPD1, RNF135, FCN1, GCH1, IL18RAP, PLD1, EIF2AK2, SOCS2, SLCO2B1, CCDC93, LAG3, GPNMB, SLC2A1, NCEH1, IKZF1, MAP3K4, KAT2A, HDC, AKR1B1, TGM5, ZNF395, CFD, CD24, CCL5, IFI44, MAL, CD7, ADORA2A, RASAL1, HK2, DHRS9, RAB7B, BCL11A, ACOD1, STAB1, TNK2, GJB2, CCSER2, ST3GAL1, NIBAN1, ENG, NRGN, MERTK, LTA, CEP135, FKBP11, IFI44L, PLAAT4, C2CD4B, XAF1, PPA1, SLC7A11, NKG7, TNFAIP6, ADGRE1, NBN, PLAGL2, FAM20C, TNFRSF1B, PRKCH, RIPK2, RASGRP1, CCL20, RPS15A, CSF3, CYFIP2, MMP1, DARS1, NR1H3, RGS12, IL36G, PAXX, ARID5B, CXCL2, CD8A, SOCS3, RPL30, IRAK2, FOS, CXCL1, TENT4B, TRIB2, WDR54, BIRC3, PTGR1, CSNK1E, IFIT3, CMKLR1, CA12, DOK2, SP140, OAS1, LCN2, FGL2, CTSL, PPP1R16B, CXCR4, TPR, TREM1, CD93, SLCO4A1, ISG20, IRAK3, CXCR5, PLAC8, TXN, IL2RA, PABPC1, SMS, RHOU, MAFF, RNASE6, IL23A, HTRA1, IL24, ANKRD33, IL7R, DDX60, MX2, OAS2, HAPLN3, TRD, EREG, ETV5, MT1G, UGCG, PTGS1, FERMT2, HEY1, GAGE2B, ICOS, BHLHE40, TFRC, SMAD3, APEX1, TGFBI, ASXL2, COL23A1, ACTA2, RPL12, LUZP1, TCEAL9, RNF144B, ZBTB17, MT1A, CLDND1, RNF213, TMT1A, TBXAS1, CCL19, LYRM1, GSN, LSS, ITK, GRAMD1A, CAMK1, SLC36A1, RPLP0, PDE4D, IRF7, DUSP5, HK3, KYNU, SYTL2, CALHM6, CCL15, RPL5, KDSR, BCAS4, RPS4X, PAFAH1B3, IDO1, UBB, IL32, SEMA6B, ATP2B4, CETN3, C1QTNF1, CXCR6, DCTPP1, MMP10, AIF1, SOCS1, ITGB5, ADAR, TNFRSF4, FPR3, ABHD17C, ADAP2, ST14, SLC2A5, ACSL1, RSAD2, TYSND1, CYLD, HS3ST1, CCL3, DRAM1, DLL1, SLC25A24, PCNX1, RTP4, STAG3, CLEC2D, STOM, ISG15, MMP7, CXCL5, CD38, SLC25A37, ZC3H12A, LILRA3, SLC2A6, IFIT1, BLVRB, PLXDC2, RCBTB2, IFI16, PLEKHF1, NEFH, GIMAP5, NAMPT, CLK1, SNRPB2, SMG1, PTGFRN, CBLN3, SELL, TNIP3, GZMK, CHST12, ACAT2, CCL23, RNF144A, CYP3A5, IL19, TRIM22, CYP4B1, CCND2, RCN3, BTG3, ATP5PF, C19orf12, RAN, GZMB, MRPS24, RPL13A, ADAMDEC1, ELL3, PTPN1, SERPINB1, PDE4B, CTSD, SERPINB2, PCED1B, CST6, MT1F, CARD9, GALT, A2M, ETS2, CFB, UBA7, TNFRSF21, CD9, CEMIP, PTGS2, AP3M2, CST7, RNASE1, CCL4L1, ETS1, DYNLRB1, UPP1, PLBD1, AQP9, PLAUR, GNLY, LAMP3, TARP, CCL3L1, PPBP, DHX58, MT1M, FPR2, DDIT4, TRAF3IP2, RAB11FIP5, CXCL6, CXCL13, EBI3, PPP3CC, OLFM4, RETN, SLC38A1, NRIP3, GIMAP7, LST1, CLEC2B, ADAM19, GIMAP4, CSRNP1, GAA, SH3PXD2B, BTN3A2, FYN, CDKN1B, ASNS, CARD11, SUMO2, FBP1, PRF1, CEBPA, CD3D, IMPDH2, IL1A, MET, MSL3, FCGRT, ACOT7, IFNG, HELZ2, BBX, TRAF1, MPRIP, TENT5C, MT1H, TNFRSF13B, CPVL, LYZ, UPF2, GSTK1, TM4SF1, ERAP2, SOD2, ADTRP, ITM2A, LSP1, PECAM1, MAP1LC3A, APOL3, NME1, OAS3, TOX2, PSMB9, LAD1, CTLA4, CXCL8, SMPDL3A, BTN3A3, IL6, TRIM25, HLA-DRB4, SNRPN, LMNA, MUCL1, FCRLA, CDC42EP2, DYRK2, BATF, COX17, ITGB8, ABCC3, VENTX, PARP12, MLKL, MX1, BCAT1, CCL3L3, HERC6, ABCA1, CLEC5A, CD36, LDHA, GASK1B, PIM2, DCUN1D3, VMO1, EHD1, ARHGAP22, LMNB1, CSF2, SERPINA10, TNFAIP3, ST3GAL6, RNF115, ALDH2, PLA2G15, FOXO1, MCOLN2, ATP5MC2, CCL4, SERPINB7, IL1B, ADORA3, MSANTD3, ZBP1, KBTBD2, CEMIP2, PDCD4, HSH2D, PARP9, MT1E
